Paper: PMC11607409
Gene lists read by software from the paper's tables and supplementary files (Rummagene). Names were converted to human gene symbols, whatever the organism studied; row order is not kept.

Column: 42003_2024_7304_MOESM3_ESM.xlsx-Figure_5-Unnamed_26
Genes (111): ABHD4 ADAM12 AGO4 AHNAK2 AMIGO1 ANKS6 APH1A AQP2 AQP6 AQP9 ASGR1 ATE1 BAG6 BSND CCDC12 CD53 CERS4 CHODL CLDN2 CLDN20 CLDN6 CLDN7 CLDN9 CLEC17A CREB3 CXCR1 EIF1AX ELMO3 ELOVL5 EPS8 ERGIC3 ESR1 FAM209A FBXL16 FCRL3 FHL1 FHL2 FN1 FNDC9 GJA5 GJA8 GJB3 GJB5 GNB2 GOLM1 GPR151 GPR152 GPR37L1 GPR42 GPRC5D GPX1 GPX8 HRAS HSD17B13 IGF1 IGF2 IGFALS KCNK5 KIAA2013 KLHL8 KRAS LAPTM4B LAYN LDLRAD1 LHFPL1 LMNA LTBP1 MFF MPL MRPS18B MS4A3 MS4A7 NBEA NCAPH2 PDIA6 PDZK1IP1 PLCB3 PPP2CA PPP2CB PPP2R1A PPP2R1B PPP2R2A PPP2R2D PROKR2 RHCG RMND5A RPP14 RPP40 SLC10A6 SLC13A4 SLC38A1 SLC41A2 SLC41A3 SLC61A1 SPAG4 SPP1 SYNE4 THAP4 THBS1 TLCD4 TMEM106A TMEM106C TMEM179B TMEM237 TMEM45A TMEM52B TMPRSS2 TMX2 TSPAN12 TSPO2 VTN
